Source: Rummagene, which extracts columns of genes from supplementary tables. Genes are given as human symbols even where the study used another organism, and not in the table's order.

Genes (15): ACTN1, CBFB, CDK13, CFLAR, CLDN1, CTR9, ESPL1, FXR2, KRIT1, MCU, PSMF1, PUM1, RAB28, SEC24D, TRAF4
Column: bt-30-1-98-supple2.xlsx-GO_BP-Unnamed_1806

Genes (15): ARHGEF10, CEP57, COX19, CPNE3, GAL3ST1, HDAC3, PPM1F, PYGO2, RAB9A, RFXANK, RIMS2, SCARB2, TLK1, TNKS, TRADD
Column: bt-30-1-98-supple2.xlsx-GO_BP-Unnamed_1807

Genes (16): CACNA1I, CLDN1, GCC2, GDF15, HSFY1, IKBKE, KSR1, NHERF1, SOCS5, SPTLC2, ST18, TMSB4Y, TNFRSF25, TP63, UTP14C, ZC3H11A
Column: bt-30-1-98-supple2.xlsx-GO_BP-Unnamed_1808

Genes (16): ADIPOQ, CCK, CD38, CD58, CD74, DMAC1, EIF3C, FNIP1, KDM4A, LDB2, PHOX2B, RAB11FIP3, SKAP1, TBC1D4, TBPL1, URI1
Column: bt-30-1-98-supple2.xlsx-GO_BP-Unnamed_1809

Genes (15): BAG5, CCT6A, CD63, CDK5R2, EEF1E1, EIF3D, KAT2B, KIF3B, KNTC1, NOS1AP, POM121, RALGPS1, RIPK1, RUNX3, SART1
Column: bt-30-1-98-supple2.xlsx-GO_BP-Unnamed_1810

Genes (16): CCP110, CDK5R1, CRADD, CXCL14, DNAJA3, EDEM1, HYAL2, LATS1, NCOA1, RAPGEF2, SMG7, TECR, TM9SF2, TTI1, USP34, WASL
Column: bt-30-1-98-supple2.xlsx-GO_BP-Unnamed_1811

Genes (16): ACVR1B, CBFB, CLSTN3, DEPDC5, EDF1, HERPUD1, HRK, MACROH2A1, MPDU1, NRXN1, P2RX6, PCLAF, RIMS2, SNAP91, WHR1, WNT3A
Column: bt-30-1-98-supple2.xlsx-GO_BP-Unnamed_1812

Genes (16): ADAM19, CD74, CD81, NAV3, NR1D1, NRXN2, PRPF3, RAPGEF2, RASSF2, RGN, RUBCN, SPHK1, TMEM59, TNFSF14, TNKS, WASHC5
Column: bt-30-1-98-supple2.xlsx-GO_BP-Unnamed_1813

Genes (16): ATP23, ATP5MF, ATP6V0D1, CD74, DLGAP5, GDF3, IRS2, MYOM1, NAV1, NOS1AP, PUM1, RASSF2, SQSTM1, SV2A, TGFBRAP1, TNFSF12
Column: bt-30-1-98-supple2.xlsx-GO_BP-Unnamed_1814

Genes (16): ATP5IF1, BCLAF1, CD3D, CKAP5, CLOCK, CPNE3, HERPUD1, HSFY1, MRPL33, NOS1AP, RIPK1, SART3, SGSM2, SLC39A13, TNFSF10, TRIM15
Column: bt-30-1-98-supple2.xlsx-GO_BP-Unnamed_1815

Genes (16): AP5Z1, CCNB2, CD3E, CD74, EIF3C, GTPBP1, IST1, LHX4, POM121L2, PRP4K, RAB11FIP3, RIMS3, RIPK2, SLK, SOX13, TNFSF9
Column: bt-30-1-98-supple2.xlsx-GO_BP-Unnamed_1816

Genes (16): ATPAF2, BMERB1, CCNA2, CCNE2, EIF3D, ENTPD5, FADD, HDAC9, KIF20B, MAML1, NOS1AP, PEX16, PHACTR2, RABGAP1L, RIPK2, SFI1
Column: bt-30-1-98-supple2.xlsx-GO_BP-Unnamed_1817

Genes (15): ARHGAP32, ARHGAP44, CARTPT, CCNA1, CD81, CUL7, HYAL2, LIMD1, MYADM, RB1CC1, SYTL3, TCAF1, TNFRSF6B, TRIM24, VPS9D1
Column: bt-30-1-98-supple2.xlsx-GO_BP-Unnamed_1818

Genes (16): ABCG1, ACTN1, CCNB1, CD81, CDK1, COX7A2L, EXO1, FADD, GALR2, KMT2B, MTRF1, RB1CC1, SEC16A, SYTL4, TNFSF18, ZFYVE16
Column: bt-30-1-98-supple2.xlsx-GO_BP-Unnamed_1819

Genes (16): ACVR1, CCNC, CCNK, CD151, CD53, CDK1, GUCA1C, HDAC4, MFN2, RIPOR2, SERPINB7, SYTL5, TMSB10, TNFRSF18, ZEB2, ZNF830
Column: bt-30-1-98-supple2.xlsx-GO_BP-Unnamed_1820

Genes (16): ATG13, CCND2, CENPL, CRIPT, EDF1, HDAC3, HS2ST1, ISG15, MELK, PHLDB2, RASSF2, RBM8A, SMDT1, STARD8, TESPA1, TNFRSF10D
Column: bt-30-1-98-supple2.xlsx-GO_BP-Unnamed_1821

Genes (16): ATG13, C2CD2L, CDK5R2, CH25H, EIF2AK3, GINS1, KAT2B, LPAR2, LPIN2, MORF4L2, NUP153, RASSF2, RIPK1, SCAF11, TM9SF4, TNFRSF10C
Column: bt-30-1-98-supple2.xlsx-GO_BP-Unnamed_1822

Genes (15): ALDH1A2, BCLAF1, BTRC, CDC42, CDK11B, DAZAP2, EIF5B, FNIP1, HOMER3, PSMD6, RIPK2, SLC24A1, TBC1D5, TNFRSF10B, UNC5A
Column: bt-30-1-98-supple2.xlsx-GO_BP-Unnamed_1823

Genes (16): CCND3, CCRL2, CD3G, CTR9, DOP1B, FADD, KIAA0753, NDUFAF2, NR1I2, PICK1, PJA2, RB1CC1, RIMS3, RNF40, SDC3, TNFRSF10A
Column: bt-30-1-98-supple2.xlsx-GO_BP-Unnamed_1824

Genes (15): ACTN2, ACVR2A, AKAP6, ARHGAP11A, LDB1, MACIR, MYOM2, PSMD6, PUM1, RB1CC1, SNX17, SOCS5, TELO2, THOC1, WNT3A
Column: bt-30-1-98-supple2.xlsx-GO_BP-Unnamed_1825

Genes (15): APLN, ARHGEF11, CCNE1, CD4, CDH1, CDK1, FGF19, IQCB1, MAGI2, NUP58, ROCK2, SECISBP2L, SEMA5A, TRIM24, YTHDC1
Column: bt-30-1-98-supple2.xlsx-GO_BP-Unnamed_1826

Genes (15): ARHGEF17, ARHGEF2, AURKB, CABP1, CDC123, DNAJC6, EIF4A3, GALR2, KDM4A, NRP1, RPS6KA4, SPAG9, TLK1, TNFSF15, ZEB2
Column: bt-30-1-98-supple2.xlsx-GO_BP-Unnamed_1827

Genes (15): CCNF, CCNK, CD36, CDA, CDC5L, CDK1, DOK2, GAB2, NR1H4, PPP1R26, RAPGEF2, SQSTM1, SYNGAP1, XPR1, ZW10
Column: bt-30-1-98-supple2.xlsx-GO_BP-Unnamed_1828

Genes (14): ARTN, C2CD5, FGFBP1, FUBP1, HDAC3, LARGE1, MAGI2, PTDSS1, REPS2, RIMS2, SOCS2, STX8, TNFSF18, ZEB2
Column: bt-30-1-98-supple2.xlsx-GO_BP-Unnamed_1829

Genes (14): AKAP5, C2CD2L, CD247, CFLAR, FARP2, KALRN, KAT2B, MRPL19, PJA2, PSTPIP2, ULK2, VAPB, WASHC5, ZPR1
Column: bt-30-1-98-supple2.xlsx-GO_BP-Unnamed_1830

Genes (13): CD74, CDC6, CDHR1, CDKL2, CTIF, EIF2B5, HDAC3, MAGI2, NDUFAF2, NR1I2, NUAK1, SCARB2, SLC7A7
Column: bt-30-1-98-supple2.xlsx-GO_BP-Unnamed_1831

Genes (13): ACVR1, ALKBH1, CCNA2, KLHL21, LCMT2, LDB1, LGI1, PJA2, RPH3AL, SEMA3E, SLC7A6, TBC1D4, TELO2
Column: bt-30-1-98-supple2.xlsx-GO_BP-Unnamed_1832

Genes (14): APLN, CCK, CCNB1, CCNG1, CDC20, CDC6, FAM20B, HDAC9, MAGI1, PMPCB, RAB11B, RHOBTB1, SNAP91, STARD13
Column: bt-30-1-98-supple2.xlsx-GO_BP-Unnamed_1833

Genes (14): BCL10, CDC20, CDK5R1, DLG5, LACRT, LDB2, NAF1, NCAPD2, NPEPPS, NUAK1, PER2, RBM8A, SETD1A, SV2A
Column: bt-30-1-98-supple2.xlsx-GO_BP-Unnamed_1834

Genes (13): ALDH1A2, ARHGAP44, CCNC, CCNG2, CDC123, GCM2, GFPT2, IL33, KIF14, NAF1, TELO2, TMEM59, ZNF536
Column: bt-30-1-98-supple2.xlsx-GO_BP-Unnamed_1835

Genes (13): BAG4, CCNH, CDC25A, FOXH1, HS3ST4, IER3, RIPOR2, SEC16A, SQSTM1, SRGAP3, TIFA, TMSB4Y, TSPOAP1
Column: bt-30-1-98-supple2.xlsx-GO_BP-Unnamed_1836

Genes (14): ARHGEF7, BAG3, DCLRE1A, DENND4B, ESAM, HS3ST3B1, ITGB1BP1, KMT2B, MAP3K14, MFHAS1, OXSR1, PHOX2B, PUM3, ZPR1
Column: bt-30-1-98-supple2.xlsx-GO_BP-Unnamed_1837

Genes (13): ARHGAP44, CDC25B, DRC1, EIF2B5, FUBP3, GPR55, HDAC4, HS3ST3A1, RAB3D, SOCS3, USP14, VNN1, WDR1
Column: bt-30-1-98-supple2.xlsx-GO_BP-Unnamed_1838

Genes (14): ACVR1B, ATP6V1F, BRSK2, BTRC, BUD31, CDC25C, FGF19, HS3ST2, IQSEC1, MACROH2A1, OXSR1, SHKBP1, SPHK1, TOX
Column: bt-30-1-98-supple2.xlsx-GO_BP-Unnamed_1839

Genes (14): ACVR2B, BAZ1B, CCNA2, CDC25C, CDC27, FMNL3, H1-10, HS3ST1, KCNG4, LZTS3, MFN2, NR1H4, SQSTM1, VPS26A
Column: bt-30-1-98-supple2.xlsx-GO_BP-Unnamed_1840

Genes (13): BCL10, CCNT1, CD19, GOSR2, KCNB2, KIF14, MVP, NUP153, RASSF2, RGN, SGPL1, USP3, WASL
Column: bt-30-1-98-supple2.xlsx-GO_BP-Unnamed_1841

Genes (12): ARHGAP25, CCNC, CDC34, CDH1, FGF19, HMGN3, KIF20B, MAML1, SLC16A3, SPAG9, WNT3A, ZPR1
Column: bt-30-1-98-supple2.xlsx-GO_BP-Unnamed_1842

Genes (13): AKAP12, CCNE1, FGF19, FOXH1, IST1, KCNE2, NAE1, ODAD1, RBX1, SMC3, TNFSF15, TXNL1, ZNF622
Column: bt-30-1-98-supple2.xlsx-GO_BP-Unnamed_1843

Genes (12): ARTN, CDC42, KL, PHOX2B, PPP4R1, RAB36, RPS6KA4, SPOCK2, TAX1BP1, TNFSF15, ZNF502, ZNHIT3
Column: bt-30-1-98-supple2.xlsx-GO_BP-Unnamed_1844

Genes (11): CCNT2, CD2, CDC34, CELSR1, FUBP3, GTF3C5, KEAP1, KRIT1, NHERF1, SEC16B, THOC1
Column: bt-30-1-98-supple2.xlsx-GO_BP-Unnamed_1845

Genes (11): ADIPOQ, BTRC, CUL7, EIF2B5, GPRC5A, GTF3C3, LHX4, NEURL1, NR1H4, NUP155, REC8
Column: bt-30-1-98-supple2.xlsx-GO_BP-Unnamed_1846

Genes (11): ACTN3, ACVR1, CDC42, CDK1, DMTF1, H1-10, MAP3K6, PLAA, PLXNA4, SEC24C, VAMP3
Column: bt-30-1-98-supple2.xlsx-GO_BP-Unnamed_1847

Genes (10): BCL10, CASP8AP2, DIRAS3, LIPG, NEXN, PPM1F, SNAP29, TAF1C, WASL, ZEB2
Column: bt-30-1-98-supple2.xlsx-GO_BP-Unnamed_1848

Genes (9): ATP5IF1, BOC, CCND2, GCC2, NHERF2, PKMYT1, TAF1B, TESPA1, WNT3A
Column: bt-30-1-98-supple2.xlsx-GO_BP-Unnamed_1849

Genes (9): CCNE1, CD63, KIAA0319, NLRP12, RECQL4, SLIT2, TAF1A, UMODL1, UNC119
Column: bt-30-1-98-supple2.xlsx-GO_BP-Unnamed_1850

Genes (9): ADCK2, CCNH, FTMT, IPO13, LRIG2, MYADM, RPS6KA4, SLC22A6, WNT3A
Column: bt-30-1-98-supple2.xlsx-GO_BP-Unnamed_1851

Genes (9): ACVR1B, FGD3, LHX4, LONP1, NAT8, NUP93, PSMD6, SFXN1, TMSB10
Column: bt-30-1-98-supple2.xlsx-GO_BP-Unnamed_1852

Genes (9): ACVR1, ARHGEF2, BAZ1B, CAPZA3, LHX4, MAGI2, RAPGEF2, RGN, SFXN5
Column: bt-30-1-98-supple2.xlsx-GO_BP-Unnamed_1853

Genes (9): ARHGAP18, CCNH, EDEM1, FATE1, FIG4, LATS1, MARVELD3, MED30, ORMDL1
Column: bt-30-1-98-supple2.xlsx-GO_BP-Unnamed_1854

Genes (9): CADPS2, CCNT1, CNOT9, CROCC, MED30, ORMDL3, RHOT2, TPGS1, WASHC5
Column: bt-30-1-98-supple2.xlsx-GO_BP-Unnamed_1855

Genes (9): CCNB2, CCNT1, CDC20, DCLK1, NHERF1, TMEM203, TNFSF18, TRAM2, ZNF835
Column: bt-30-1-98-supple2.xlsx-GO_BP-Unnamed_1856

Genes (8): ADIPOQ, ARHGAP44, CCNE2, CCNT2, LGI1, RIMS2, RP1L1, ZNF835
Column: bt-30-1-98-supple2.xlsx-GO_BP-Unnamed_1857

Genes (9): AIP, ATP23, CYP7B1, GRHPR, HERPUD1, KALRN, MLIP, RNF10, VAPA
Column: bt-30-1-98-supple2.xlsx-GO_BP-Unnamed_1858

Genes (9): ABCG2, ACVR1, ATP5IF1, CCNT2, HGS, KIF14, MTA2, PIAS2, USP6NL
Column: bt-30-1-98-supple2.xlsx-GO_BP-Unnamed_1859

Genes (9): ASH2L, CD74, DLG5, GSTO1, LACRT, LPXN, MAFB, MLIP, PKDCC
Column: bt-30-1-98-supple2.xlsx-GO_BP-Unnamed_1860

Genes (9): DDX23, DUOXA1, LDB2, MAP4K4, NEURL1, NOG, RAB11FIP3, SOCS3, WDR1
Column: bt-30-1-98-supple2.xlsx-GO_BP-Unnamed_1861

Genes (9): AIM2, ANGEL2, BRSK2, CHMP4C, DYRK1B, HOMER2, IFT140, NR1D2, PIAS2
Column: bt-30-1-98-supple2.xlsx-GO_BP-Unnamed_1862

Genes (9): CD3E, CDC42, EIF2AK3, HOMER1, IL33, PPP1R3E, RPS6KA5, TCAF1, UNC5A
Column: bt-30-1-98-supple2.xlsx-GO_BP-Unnamed_1863

Genes (9): AIMP1, ASH2L, CD34, CD81, HIP1R, HOMER1, NLRP12, PTBP3, TBX19
Column: bt-30-1-98-supple2.xlsx-GO_BP-Unnamed_1864

Genes (8): AKAP6, CREB3L1, LDB2, MYADM, NAT8, PDLIM7, PICK1, RIPOR2
Column: bt-30-1-98-supple2.xlsx-GO_BP-Unnamed_1865

Genes (8): ACVR1B, ATG5, CCT6A, CD36, ITGB1BP1, MAP3K13, SEMA5A, ZFYVE16
Column: bt-30-1-98-supple2.xlsx-GO_BP-Unnamed_1866

Genes (7): DNER, EIF4A3, IL33, NAPSA, NEK9, TBPL1, UBE2M
Column: bt-30-1-98-supple2.xlsx-GO_BP-Unnamed_1867

Genes (8): ATG13, BAG4, BMF, CD36, DRC1, MYLK3, PDCD5, TBX19
Column: bt-30-1-98-supple2.xlsx-GO_BP-Unnamed_1868

Genes (8): ADGRG1, ARHGEF2, CREB3L1, GMFG, HGS, SLC25A27, TM9SF4, ZNF622
Column: bt-30-1-98-supple2.xlsx-GO_BP-Unnamed_1869

Genes (8): ACVR1B, DYRK1B, KLF4, MARVELD3, SCARB1, SEC22B, SHF, TBC1D5
Column: bt-30-1-98-supple2.xlsx-GO_BP-Unnamed_1870

Genes (8): ACVR2A, CD3D, IGSF8, MACROH2A1, RGN, SLC4A7, SNX17, STPG1
Column: bt-30-1-98-supple2.xlsx-GO_BP-Unnamed_1871

Genes (8): CD3E, CD4, CHD1L, DHX38, IL33, MTA1, SLC4A8, TAOK2
Column: bt-30-1-98-supple2.xlsx-GO_BP-Unnamed_1872

Genes (8): CCNQ, CER1, CHURC1, DNAJA3, GOSR2, PDLIM1, RPH3AL, SPCS2
Column: bt-30-1-98-supple2.xlsx-GO_BP-Unnamed_1873

Genes (8): CD40, CNOT9, CREB3L1, DCLK1, SLIT2, STXBP5L, TOMM20, ZNF804A
Column: bt-30-1-98-supple2.xlsx-GO_BP-Unnamed_1874

Genes (7): ACVR1B, ARHGEF2, BMP15, CD38, LHX2, NUP58, SEC24C
Column: bt-30-1-98-supple2.xlsx-GO_BP-Unnamed_1875

Genes (8): AURKB, BAG3, CDK1, DYRK1B, IKBKE, ITGBL1, RGN, TTC5
Column: bt-30-1-98-supple2.xlsx-GO_BP-Unnamed_1876

Genes (8): C2CD5, CD3D, DDX21, FNIP1, LATS1, MYOCD, RAB3D, STRADA
Column: bt-30-1-98-supple2.xlsx-GO_BP-Unnamed_1877

Genes (8): AIFM1, ARHGAP18, ATP6V1G1, CD3E, FASTKD4, KIAA0753, PDE4DIP, ZBED1
Column: bt-30-1-98-supple2.xlsx-GO_BP-Unnamed_1878

Genes (8): CD59, CHURC1, LRIG2, NHERF1, NOG, NR1D1, RABEP1, ZNF300
Column: bt-30-1-98-supple2.xlsx-GO_BP-Unnamed_1879

Genes (8): ACVR2A, ARHGEF1, CD40, CRLF1, MAGI2, NLRP12, NRXN3, TGS1
Column: bt-30-1-98-supple2.xlsx-GO_BP-Unnamed_1880

Genes (8): ADIPOQ, ARHGEF2, CD2, CD4, CLINT1, PRDX6, RPS6KA5, TOMM70
Column: bt-30-1-98-supple2.xlsx-GO_BP-Unnamed_1881

Genes (8): BMP15, MFHAS1, NUP93, PDCD5, PDIA4, PLAA, SEC24D, TTC5
Column: bt-30-1-98-supple2.xlsx-GO_BP-Unnamed_1882

Genes (8): CARTPT, CEP57, MOB1B, MTA2, NEURL1, NRXN1, TLK1, ZBED1
Column: bt-30-1-98-supple2.xlsx-GO_BP-Unnamed_1883

Genes (8): ABCG1, ACVRL1, CD3E, CD74, MAPKAPK2, NOLC1, ZC3H11A, ZNF300
Column: bt-30-1-98-supple2.xlsx-GO_BP-Unnamed_1884

Genes (8): ACVR2A, CCPG1, CD79A, CYP7B1, STK17B, TBC1D4, TESMIN, ZNF830
Column: bt-30-1-98-supple2.xlsx-GO_BP-Unnamed_1885

Genes (8): CD4, EBAG9, ISG15, NOG, NTN1, POM121, SART3, STK17A
Column: bt-30-1-98-supple2.xlsx-GO_BP-Unnamed_1886

Genes (8): BMP15, GCM2, ITGB1BP1, KNTC1, NLRP12, PLCH2, SMG7, TP53INP1
Column: bt-30-1-98-supple2.xlsx-GO_BP-Unnamed_1887

Genes (8): AURKB, CD3G, CD79B, GPR37L1, IQCB1, KLHL21, MAP4K4, RPS6KA5
Column: bt-30-1-98-supple2.xlsx-GO_BP-Unnamed_1888

Genes (8): ARHGEF2, FANK1, GPR55, HAND2, MTDH, SGSM2, TM9SF4, ZNF516
Column: bt-30-1-98-supple2.xlsx-GO_BP-Unnamed_1889

Genes (8): CD34, CDA, CROCC, DEDD, MAPKAPK2, MTA2, RABGAP1L, S1PR2
Column: bt-30-1-98-supple2.xlsx-GO_BP-Unnamed_1890

Genes (8): ACVR2B, ARHGAP44, CD5, HERPUD1, ITGB1BP1, NOLC1, PIEZO1, ROCK2
Column: bt-30-1-98-supple2.xlsx-GO_BP-Unnamed_1891

Genes (8): BMP15, CD74, CKAP5, KLF4, MED14, NAF1, ONECUT2, SUPT7L
Column: bt-30-1-98-supple2.xlsx-GO_BP-Unnamed_1892

Genes (8): AURKB, CCPG1, COPS2, HNRNPLL, SART3, SCARB1, SEC16A, TOMM20
Column: bt-30-1-98-supple2.xlsx-GO_BP-Unnamed_1893

Genes (8): FCMR, HDAC9, KLF4, MFN2, MYOT, NUP58, PXYLP1, TAOK2
Column: bt-30-1-98-supple2.xlsx-GO_BP-Unnamed_1894

Genes (8): ADAMTS1, CDK1, HMGN3, MTDH, NOG, RASSF2, RBM8A, SLIT2
Column: bt-30-1-98-supple2.xlsx-GO_BP-Unnamed_1895

Genes (8): DAPL1, GCM2, MYOCD, NUP153, TESPA1, TM9SF4, TRIP4, VPS4B
Column: bt-30-1-98-supple2.xlsx-GO_BP-Unnamed_1896

Genes (8): BAG4, CD5L, FARP2, IP6K1, KL, RPL23, RPS6KA5, THOC1
Column: bt-30-1-98-supple2.xlsx-GO_BP-Unnamed_1897

Genes (8): ACP4, CDH1, FANK1, LHX2, MAGI2, MYO18A, NRG2, PLEKHM1
Column: bt-30-1-98-supple2.xlsx-GO_BP-Unnamed_1898

Genes (7): CXCL14, DLG5, HEPH, MAPKAPK2, MYOCD, NHERF1, SEC24D
Column: bt-30-1-98-supple2.xlsx-GO_BP-Unnamed_1899

Genes (7): ACVRL1, ADIPOQ, BCAR1, C2CD2L, FCHSD2, ITGB1BP1, PNMA1
Column: bt-30-1-98-supple2.xlsx-GO_BP-Unnamed_1900

Genes (7): CD27, CD28, CDC42BPB, MED14, NOG, RHOBTB1, SMG7
Column: bt-30-1-98-supple2.xlsx-GO_BP-Unnamed_1901

Genes (6): ACVRL1, CD40, CD80, CRLF1, KLF4, TELO2
Column: bt-30-1-98-supple2.xlsx-GO_BP-Unnamed_1902

Genes (7): AIMP1, CAMK2N2, KIF20B, PAXBP1, SNAP91, TRIP11, UBAP2L
Column: bt-30-1-98-supple2.xlsx-GO_BP-Unnamed_1903

Genes (6): FANK1, HMGN3, IER2, MED21, SV2A, SYAP1
Column: bt-30-1-98-supple2.xlsx-GO_BP-Unnamed_1904

Genes (7): ATP2C2, CD44, CD80, CD86, G3BP2, TIMM50, TRIP4
Column: bt-30-1-98-supple2.xlsx-GO_BP-Unnamed_1905

Genes (7): CD47, HAND1, LHX2, MAP4K4, MFN2, SEC16A, STK17B
Column: bt-30-1-98-supple2.xlsx-GO_BP-Unnamed_1906

Genes (7): CD48, EIF2AK3, MAFB, PAN2, STK17A, TADA2B, TP53INP1
Column: bt-30-1-98-supple2.xlsx-GO_BP-Unnamed_1907

Genes (7): ARHGEF6, BCL7C, CELSR1, DCLRE1A, KIF14, MYOCD, TNFSF8
Column: bt-30-1-98-supple2.xlsx-GO_BP-Unnamed_1908

Genes (7): ACVRL1, BCL7B, FEZ2, MED13, MED17, NUP153, RASAL2
Column: bt-30-1-98-supple2.xlsx-GO_BP-Unnamed_1909

Genes (7): CD14, CD28, FEZ1, MED26, NR1H4, PICK1, RBX1
Column: bt-30-1-98-supple2.xlsx-GO_BP-Unnamed_1910

Genes (7): CDC42, EIF2AK3, HAND2, KLF4, NR1D2, PPM1F, RECQL4
Column: bt-30-1-98-supple2.xlsx-GO_BP-Unnamed_1911

Genes (7): CD58, CD80, FHL5, SCO2, SH3BP5, SLC12A6, TAOK2
Column: bt-30-1-98-supple2.xlsx-GO_BP-Unnamed_1912

Genes (6): CD63, HAND2, PAXBP1, PTBP3, ROCK2, SLIT2
Column: bt-30-1-98-supple2.xlsx-GO_BP-Unnamed_1913

Genes (6): CD34, MAPK8IP1, MED21, MYOCD, SCO2, SDC3
Column: bt-30-1-98-supple2.xlsx-GO_BP-Unnamed_1914

Genes (5): CD36, CD86, NHERF1, RAPGEF2, ROCK2
Column: bt-30-1-98-supple2.xlsx-GO_BP-Unnamed_1915

Genes (5): ADIPOQ, CD36, CD74, HAND1, PSMF1
Column: bt-30-1-98-supple2.xlsx-GO_BP-Unnamed_1916

Genes (5): CD27, MAGED1, ONECUT2, SEMA3E, TP53INP1
Column: bt-30-1-98-supple2.xlsx-GO_BP-Unnamed_1917

Genes (5): ATP5IF1, DOCK4, GDF15, MAGED1, TNFRSF8
Column: bt-30-1-98-supple2.xlsx-GO_BP-Unnamed_1918

Genes (5): BAG4, CD28, FXR2, HDAC9, MED23
Column: bt-30-1-98-supple2.xlsx-GO_BP-Unnamed_1919

Genes (5): CGB7, GMFG, LITAF, TCAF1, TNFSF8
Column: bt-30-1-98-supple2.xlsx-GO_BP-Unnamed_1920

Genes (5): MED17, NRG2, NTN1, SLK, TBPL1
Column: bt-30-1-98-supple2.xlsx-GO_BP-Unnamed_1921

Genes (5): CD38, CD81, FOXQ1, MACROH2A1, MED26
Column: bt-30-1-98-supple2.xlsx-GO_BP-Unnamed_1922

Genes (5): BAG2, GDF3, MED27, RIPOR2, TP53INP1
Column: bt-30-1-98-supple2.xlsx-GO_BP-Unnamed_1923

Genes (5): CDC42BPB, HDAC4, MED7, POLR1C, TNFRSF8
Column: bt-30-1-98-supple2.xlsx-GO_BP-Unnamed_1924

Genes (5): CD151, CD40, EIF2AK3, MACROH2A1, TNFSF8
Column: bt-30-1-98-supple2.xlsx-GO_BP-Unnamed_1925

Genes (5): AIM2, CD40LG, FHL5, IST1, NR1D1
Column: bt-30-1-98-supple2.xlsx-GO_BP-Unnamed_1926

Genes (5): CD44, CLOCK, HAND2, MAP4K4, SPOCK2
Column: bt-30-1-98-supple2.xlsx-GO_BP-Unnamed_1927

Genes (5): CARTPT, CD40, CDK1, EIF2AK3, MED20
Column: bt-30-1-98-supple2.xlsx-GO_BP-Unnamed_1928

Genes (5): ARHGEF6, CD36, NCOR1, SOX13, ZEB2
Column: bt-30-1-98-supple2.xlsx-GO_BP-Unnamed_1929

Genes (5): CREB5, ELMO1, HAND2, ONECUT2, TRAF4
Column: bt-30-1-98-supple2.xlsx-GO_BP-Unnamed_1930

Genes (5): ATG5, GAB2, PRDX6, SCARB1, TCL1B
Column: bt-30-1-98-supple2.xlsx-GO_BP-Unnamed_1931

Genes (5): IER2, KIAA0319, LMTK1, MAGED1, MAPK8IP1
Column: bt-30-1-98-supple2.xlsx-GO_BP-Unnamed_1932

Genes (5): FXR2, IKBKE, LRIG2, NFE2L3, SLC25A27
Column: bt-30-1-98-supple2.xlsx-GO_BP-Unnamed_1933

Genes (5): FNIP1, LITAF, MAGED1, MAGI2, RNF14
Column: bt-30-1-98-supple2.xlsx-GO_BP-Unnamed_1934

Genes (5): GDF15, NCOR1, PPM1F, RHOBTB1, TBPL1
Column: bt-30-1-98-supple2.xlsx-GO_BP-Unnamed_1935

Genes (5): EEF1E1, MORF4L2, NR1D1, RAPGEF2, SRGAP3
Column: bt-30-1-98-supple2.xlsx-GO_BP-Unnamed_1937

Genes (5): BAG5, CLOCK, IQSEC1, MICAL2, ULK2
Column: bt-30-1-98-supple2.xlsx-GO_BP-Unnamed_1938

Genes (5): BAG4, CD40, CD74, CTR9, KIF14
Column: bt-30-1-98-supple2.xlsx-GO_BP-Unnamed_1939

Genes (5): BAG3, DCAF1, OXSR1, PPM1F, SOX13
Column: bt-30-1-98-supple2.xlsx-GO_BP-Unnamed_1940

Genes (5): CREB5, EI24, SLK, WDR1, ZNF516
Column: bt-30-1-98-supple2.xlsx-GO_BP-Unnamed_1941

Genes (5): CD81, FGF19, IER2, LPIN2, TP53I3
Column: bt-30-1-98-supple2.xlsx-GO_BP-Unnamed_1942

Genes (5): BCAR1, FGFBP1, KDM4A, NFE2L3, RASSF2
Column: bt-30-1-98-supple2.xlsx-GO_BP-Unnamed_1943

Genes (5): ATG13, CDH1, GDF3, RIMS2, RNF14
Column: bt-30-1-98-supple2.xlsx-GO_BP-Unnamed_1944

Paper: PMC8724844 (part 138 of 138)
